Gene lists read by software from the paper's tables and supplementary files (Rummagene). Names were converted to human gene symbols, whatever the organism studied; row order is not kept.

Genes (23): BRINP3, CNTN1, CPT1A, CTAGE1, EDAR, EGLN1, FADS2, FADS3, MUC19, NOS2, NOS3, PPA2, SF1, SHISA6, SLC16A11, SLC24A5, SLIT2, TBX15, TBX5, TMEM38B, TRPM8, UCP1, ULBP1
Column: 41467_2020_17656_MOESM5_ESM.xlsx-Sheet1-Unnamed_0
Caption: we were not able to carry out formal tests for natural selection (Supplementary Data **2**)  Supplementary Data 2

Paper: PMC7400565
